Source: Rummagene, which extracts columns of genes from supplementary tables. Genes are given as human symbols even where the study used another organism, and not in the table's order.

Genes (5): ERFE, KIR2DS2, KIR2DS3, KIR3DL2, LIM2
Column: ijerph-20-01457.nxml--Gene_Symbol
Caption: showed that five genes were differentially expressed, four were downregulated, and one was upregulated (**Table 3**)  Differentially expressed genes in the POCD groupERFEKIR2DS2LIM2KIR3DL2KIR2DS3

Paper: PMC9859359
